Gene lists read by software from the paper's tables and supplementary files (Rummagene). Names were converted to human gene symbols, whatever the organism studied; row order is not kept.

Genes (24): ATP2A2, SH2B3, NEK6, NKX2-3, TNXB, PRL, INPP1, IRF4, MLN, CARD11, FOXE1, C12orf42, TRIM15, RTKN2, CARMIL1, ICOS, LPP, GLIS3, IL21, LRIG2, CORO2A, IL2RA, NR3C2, IL7R
Column: JAH3-14-e039451-s001.pdf-9-nearest_genes

Genes (22): ZNF322, BTN3A2, H2BC11, SCAND3, UBASH3A, GRM4, TRAT1, GATA3, ZNF76, GNL1, ANKS1A, MAB21L3, TRIM26, HLA-DPA1, ELMO1, TBX21, DAXX, CUX2, DDR1, TYK2, MAGI3, ZNF184
Column: JAH3-14-e039451-s001.pdf-10-CCDC63

Genes (22): GABBR1, PRSS16, ZNF311, POLR1H, HLA-C, ALDH5A1, MDC1, PRRT1, DDR1, PRR3, AIF1, ITPR3, COL11A2, OR2B3, MACIR, BAG6, MAGI3, GRM4, LRIG2, TRIM15, HLA-G, HLA-DOA
Column: JAH3-14-e039451-s001.pdf-11-ZFP57

Genes (19): HLA-B, BTN3A2, CYP20A1, NANS, NAA25, MLN, VPS52, ITPR3, RPH3A, NOP58, OR14J1, HLA-DQA1, CD28, B3GNT2, PPP1R18, MBIP, IL23R, MUC22, GPX5
Column: JAH3-14-e039451-s001.pdf-12-CTLA4

Genes (22): CRB1, GABBR1, CAPZB, BTN2A2, LRIG2, CBLB, OR2J2, IP6K3, HEMGN, GRM4, ZNF322, BAK1, MAGI3, HLA-DOA, H2BC9, POM121L2, VPS52, TRMO, ITPR3, SCAND3, OLFML3, PPM1J
Column: JAH3-14-e039451-s001.pdf-13-TRIM33

Genes (22): PTPN2, TNFSF8, CCR3, GPX6, LPP, OR2B3, NTRK1, SLC44A4, TSBP1, CLEC16A, PUS10, HLA-B, ZSCAN9, MAGI3, RPP21, HLA-E, HIPK1, HLA-DQA1, IL21R, MLN, C6orf15, IER3
Column: JAH3-14-e039451-s001.pdf-14-SOX4

Genes (23): CARMIL1, HLA-DRA, SCGN, GRM4, BCAS2, EHMT2, H1-4, NOD2, ILRUN, BTNL2, BTN1A1, NAA25, ICOS, BRD2, HLA-G, H2AC12, MAPKAPK5, TSBP1, TRIM40, TAPBP, PSORS1C1, PSMB9, POM121L2
Column: JAH3-14-e039451-s001.pdf-15-MAGI3

Genes (23): PAM, KIAA2012, RPH3A, BLTP3A, POLR1H, HLA-DMB, ZBTB9, SCGN, CUX2, APOBR, ACAD10, NCR3, ZSCAN9, GRM4, POM121C, BTN3A1, GTF2IRD1, PACSIN1, CA8, DCLRE1B, OR5V1, ATXN2, SYT6
Column: JAH3-14-e039451-s001.pdf-16-RPH3A

Genes (21): RNF39, SLC16A1, ZNF184, HLA-F, TSBP1, BTNL2, ZNF322, TRIM27, MAGI3, ANKS1A, H2BC11, YLPM1, HLA-B, ARMC12, PRRC2A, PTPN22, PRL, CD226, MUC22, HLA-DMB, AP4B1
Column: JAH3-14-e039451-s001.pdf-17-KIAA0556

Genes (19): MLN, HLA-DOA, PDE8B, TRIM31, IFIH1, PSMB9, HLA-C, ACAD10, SLC44A4, PRR5L, NR6A1, BAK1, ANKS1A, PRSS16, PRRT1, TSBP1, H1-6, H4C11, GNL1
Column: JAH3-14-e039451-s001.pdf-18-TRIB2

Genes (22): PPIL3, DDX17, MLN, RPH3A, DAXX, STAT5A, RAB14, MICB, PRKCQ, SLC29A3, ANKRD13A, TOM1, HLA-B, MMEL1, PTPN2, VEGFA, RAD51B, C1QTNF6, RNASET2, POU5F1, LTA, DNMT3A
Column: JAH3-14-e039451-s001.pdf-19-ITPR3

Genes (20): HLA-C, MCCD1, HLA-B, HLA-A, HLA-G, TCF7, SYT6, ADCY9, UBD, SFTA2, TRIM27, MICB, EHMT2, PTPN22, GRM4, DDR1, HLA-DQB1, POU5F1B, MUC22, MICA
Column: JAH3-14-e039451-s001.pdf-20-XPO1

Genes (17): OR2J2, SLC16A1, GABBR1, HLA-DPB1, HLA-DQA2, HLA-DQB2, MDC1, COL11A2, HLA-DQA1, IER3, HLA-DQB1, GNL1, HLA-DRA, OR14J1, APOM, POLR1H, HLA-DOA
Column: JAH3-14-e039451-s001.pdf-21-ERBB3

Genes (20): PTPRC, PRRT1, POU5F1, MUC22, TRIM27, TRAF3IP2, SFTA2, HLA-DPA1, IER3, HLA-DPB1, CD28, PSMB9, PSORS1C1, MICA, SH2B3, TRIM26, PRRC2A, NOTCH4, HLA-DRA, KDM8
Column: JAH3-14-e039451-s001.pdf-22-HLA-DOA

Genes (22): TRIM27, KIFC1, PRKCQ, TNPO3, IRF5, HLA-DQA1, H2AC12, SWAP70, NOTCH4, SCAND3, NCR3, MICB, BBS12, TYK2, TRIM39, TRAF1, ANKRD36C, HFE, HLA-G, CARMIL1, SPDEF, MICA
Column: JAH3-14-e039451-s001.pdf-23-GPR35

Genes (22): PRRC2A, SKIC2, NOTCH4, STAT4, HLA-DQA2, ATXN2, TRIM40, UBASH3A, DENND1B, RMI2, CACNA1S, RBM17, EHMT2, ZFP57, PTPN11, HLA-DPA1, FAM76B, IL2RA, RBPJ, OR2J2, RNF5, GNL1
Column: JAH3-14-e039451-s001.pdf-24-BTNL2

Genes (24): WDR12, ORMDL3, C2, GLI1, HLA-DRA, FUT2, MICB, MFSD6, POU5F1, HLA-C, CD3E, TPO, PSMB9, ATP6V0A1, HLA-DQA1, TRIM33, PHRF1, TRIM27, OLFML3, FLOT1, INPP5B, MUC21, H4C13, SYT6
Column: JAH3-14-e039451-s001.pdf-25-ABT1

Genes (23): ATXN2, HECTD4, LRIG2, MACIR, ZNF322, MAPKAPK5, PSORS1C1, TBX21, PRAG1, H2BC11, BLTP1, H2AC6, B3GNT2, PTPN2, OLFML3, ZKSCAN3, PDGFB, SYT6, ATP5MG, ELMO1, PLCL1, PRKCQ, HLA-DRA
Column: JAH3-14-e039451-s001.pdf-26-GRM4

Genes (20): IGFBP5, CCDC88B, BACH2, PRL, USP34, CHD7, SLC17A4, LPP, PPARG, IL2RA, OLIG3, HLA-DPA1, SYT6, CLNK, SLC17A3, HLA-DPB1, MLN, RHOH, GRM4, ACAD10
Column: JAH3-14-e039451-s001.pdf-27-MLN

Genes (23): JUND, MYC, BTN3A2, BAK1, GPX6, AGO2, MLN, NEK6, HLA-DPA1, TRIM33, SOX4, RASGRP1, SYCP1, HORMAD2, IL2RA, MAGI3, FOXE1, OR2B2, BACH2, TMOD1, RPH3A, GABBR1, C6orf15
Column: JAH3-14-e039451-s001.pdf-28-ZNF184

Genes (25): ZNF165, HLA-F, CTLA4, VAV3, ITGB3, VANGL1, CARMIL1, ZBTB9, NAA25, LRRC63, DLEU7, GSE1, ATP6V1G3, RTKN2, CCDC63, ITPR3, MICB, KCNH7, RAVER2, VARS1, OLFML3, PSMB7, PTPRC, NGF, PPTC7
Column: JAH3-14-e039451-s001.pdf-29-ZKSCAN3_ZSCAN31

Genes (25): HLA-DQA2, SYNGAP1, SIK3, SATB1, BMPR2, HLA-DRB1, FLT3, H2AC12, IER3, MLN, PCSK7, ANKRD55, RAB5B, ICOS, TRIM27, PACSIN1, HMGA1, CD28, MUC22, MAGI3, IL21R, TRIM33, NCOA1, PRL, STAT4
Column: JAH3-14-e039451-s001.pdf-30-MAGI3

Genes (23): SFTA2, BAK1, CARMIL1, HECTD4, ZKSCAN3, EMSY, SYN2, BTNL2, CASQ2, BRD2, FOXE1, ARID5B, TMOD1, SYT6, SOX4, SNRPC, FZD7, ZBED3, MICB, OR2B6, RPP21, STMN2, IFIH1
Column: JAH3-14-e039451-s001.pdf-31-HLA-C

Genes (22): C6orf47, HLA-DMA, CD44, NOTCH4, CUX2, SLC44A4, STK38, HLA-DQA1, HLA-DQA2, PRSS16, HLA-DOA, COL11A2, HLA-B, HLA-DQB2, HLA-DOB, ZSCAN23, HLA-G, TRIM31, RAB44, OLFML3, NCR3, RPH3A
Column: JAH3-14-e039451-s001.pdf-32-PDE8B

Genes (19): MTMR3, TRIM38, UBAC2, MLN, MAS1L, BTN3A2, PRL, ZNF184, SAMD5, LPP, COLEC10, H2BC11, SOX4, RPP21, CARMIL1, NEURL4, COG6, BTNL2, OR2B2
Column: JAH3-14-e039451-s001.pdf-33-LRRC16A

Genes (21): GABBR1, SLC29A4, HLA-DQB2, HIPK1, HLA-DQA1, MLN, PRDM11, UBASH3A, MDC1, TSHR, CD28, HLA-DRB1, GRM4, ZNF322, ZBTB9, ATAT1, VPS52, CTLA4, PACSIN1, HLA-DOA, HLA-DPB1
Column: JAH3-14-e039451-s001.pdf-45-nearest_genes

Genes (21): FBXL18, SPDEF, HLA-G, MAF, HLA-DRA, MLN, GRM4, HLA-B, BAK1, TRIM27, HLA-F, HLA-C, MICB, ZSCAN12, TRIM31, DAXX, TRIM26, HLA-DQA2, HLA-DMA, BLTP3A, COL11A2
Column: JAH3-14-e039451-s001.pdf-46-HLA-DOA

Genes (19): HLA-DQA1, IER3, MCCD1, MICB, MUC21, HLA-DPA1, GNL1, HLA-G, PSMB9, HLA-DOA, HLA-DQA2, VARS1, SFTA2, OR14J1, HLA-DRB1, NOTCH4, MUC22, HLA-C, MICA
Column: JAH3-14-e039451-s001.pdf-47-PTPN22

Genes (22): ABT1, MLN, RING1, ZNF184, CEP128, NOTCH4, HLA-DQA1, DEF6, CARMIL1, HLA-DPB1, TNXB, HLA-DQB2, LPP, CD40, MUC22, SLC17A3, HLA-DRA, IP6K3, SCAND3, H2BC13, HLA-DQA2, CD28
Column: JAH3-14-e039451-s001.pdf-48-TRIM27

Genes (23): ZBTB9, HLA-DQA1, MLN, BTNL2, HLA-DPA1, C6orf47, BRD2, HMGA1, ITPR3, HLA-C, HLA-E, HLA-DPB1, H2BC11, GRM4, NOTCH4, RING1, OR2J2, HLA-A, HLA-DQA2, CCHCR1, HLA-B, MICA, ZSCAN16
Column: JAH3-14-e039451-s001.pdf-49-CYP21A2

Genes (6): TSBP1, RSBN1, HLA-DQA1, TNXB, COL11A2, MICB
Column: JAH3-14-e039451-s001.pdf-50-Unnamed_4

Genes (22): TTC33, RADIL, OCM, MMD2, MICA, AIF1, DNMBP, NKX2-3, RNF186, DYRK3, IFNG, LTF, ZNF365, PLCL1, HLA-A, CIT, HLA-DPB1, IL12RB2, RORC, SMARCC1, PLA2G2E, TNRC18
Column: JAH3-14-e039451-s001.pdf-51-nearest_genes

Genes (21): MMD2, FCGR2A, GPX1, PTPN2, SDK1, ERRFI1, RADIL, LRRC32, CCZ1B, C6orf15, PPP1R1B, IKZF3, WIPI2, TNRC18, IER3, IRGM, ACOXL, ITGA4, CYTH3, IP6K2, C2
Column: JAH3-14-e039451-s001.pdf-52-TTC33

Genes (22): CCR3, IRF8, OCM, SFTA2, CCZ1B, CYTH3, THAP12, FOXK1, IL23R, MICA, IL19, SLC29A4, HLA-F, TSBP1, ELP6, FBXL18, SEC22B, ZDHHC4, USP12, RBAK-RBAKDN, SMARCC1, WIPI2
Column: JAH3-14-e039451-s001.pdf-53-TNFSF8

Genes (23): P4HA2, JAK2, TRIM26, ZNF365, IL10, HLA-DQA1, MST1, MMD2, FSCN1, OCM, AGER, CHSY3, HLA-F, IL20, HLA-DRB1, P4HTM, RBM5, TSBP1, OR11A1, MICA, NELFE, TNRC18, PSMG1
Column: JAH3-14-e039451-s001.pdf-54-IFIH1

Genes (22): BAK1, HLA-DRB1, IL19, GPR35, HELZ2, HLA-DRA, STAT3, PLA2G5, SERBP1, KCP, DOCK3, SLC26A3, RBAK-RBAKDN, TNFSF15, SLC29A4, MAP4, LPP, NOTCH2, DDR1, FCGR2A, FBXL18, RADIL
Column: JAH3-14-e039451-s001.pdf-55-ACTB

Genes (22): CCZ1B, FOXK1, IL19, HLA-C, NKX2-3, MMD2, ADCY3, KIF21B, LPP, ZBTB40, TTC33, RBAK-RBAKDN, HLA-DQA1, ZBTB46, WIPI2, FBXL18, PRKAR2A, HNF4A, SEC22B, CCZ1, BRD7, ACAP3
Column: JAH3-14-e039451-s001.pdf-56-PDGFB

Genes (18): WIPI2, NCKIPSD, LCA5L, PUS10, MAP4, HLA-DQA1, RNF216, CACNA2D2, FAM220A, ATG5, FOXK1, TNRC18, RADIL, SYNGR1, CSF2, EMSY, IL12B, CAMSAP2
Column: JAH3-14-e039451-s001.pdf-57-SLC29A4

Genes (6): IL17REL, TMEM163, HLA-DQA1, C6orf15, HLA-DQB1, NOTCH4
Column: JAH3-14-e039451-s001.pdf-58-CRTC3

Genes (23): PRELID2, NUTM2E, SLC23A2, CACNB2, OSTM1, CHODL, SNX9, TRIM56, VMA22, HS3ST4, HNRNPR, ATP9B, ABCA8, ADAMTS9, ASIC2, PPM1F, TCL1B, COL5A3, GRAMD2B, RRM2B, LRMDA, SPRY2, ARHGAP24
Column: JAH3-14-e039451-s001.pdf-59-nearest_genes

Genes (12): ANKRD30BL, FGGY, SHANK2, MZT1, CACNG4, SIX2, CRYBA4, ZNF385D, OR10H4, API5, IFTAP, PDZD2
Column: JAH3-14-e039451-s001.pdf-60-ETS2

Genes (21): HIPK1, TSBP1, APOBR, CLEC16A, CUBN, AIF1, PSMB9, MICB, MAGI3, HLA-DQB1, ATP4A, AP4B1, PTPN22, FKBPL, BTNL2, IFIH1, VNN2, SLC44A4, MUC22, HLA-C, HECTD4
Column: JAH3-14-e039451-s001.pdf-61-nearest_genes

Genes (15): AIRE, TSBP1, MAGI3, HLA-DOA, MICA, TNXB, COL11A2, SH2B3, PSMB9, NFKBIL1, MICB, HLA-DQB1, HLA-DRA, HLA-DQA1, DAXX
Column: JAH3-14-e039451-s001.pdf-62-TNXB

Genes (15): DDR1, HLA-DPA1, HLA-DOA, PSMB9, HLA-DOB, C6orf15, NOTCH4, MUC22, KIFC1, HLA-DQB1, RNF39, HLA-DQA1, MICB, TSBP1, HLA-DRB1
Column: JAH3-14-e039451-s001.pdf-63-nearest_genes

Genes (14): ITPR3, ANKRD55, HLA-DPB1, BTNL2, HLA-DQB1, HLA-DQA1, NOTCH4, MICB, TSBP1, HLA-C, HLA-DRA, HLA-B, NCR3, HLA-DRB1
Column: JAH3-14-e039451-s001.pdf-64-HLA-DPB1

Genes (8): IL12RB2, EXOC3L4, HLA-DRA, HLA-C, HLA-DQB1, HLA-DQA1, PBX2, HLA-DQA2
Column: JAH3-14-e039451-s001.pdf-65-nearest_genes

Genes (21): MAS1L, STAT4, H2BC17, ITPR3, HLA-F, IRF5, TNXB, DDR1, GTF2IRD1, NELFE, VPS52, HLA-DQB1, ZSCAN9, HLA-DOA, SLC17A3, PPP1R10, OR2B3, TRIM27, IER3, MICA, HLA-G
Column: JAH3-14-e039451-s001.pdf-66-nearest_genes

Genes (19): HLA-B, MICB, HLA-G, PRRC2A, LST1, TRIM39, DAXX, OR2H1, HLA-C, HLA-DQB2, TRIM31, C6orf15, LTA, PSMB8, ZSCAN23, HLA-DQA2, DDR1, HLA-DQA1, HLA-DQB1
Column: JAH3-14-e039451-s001.pdf-67-NOTCH4

Genes (21): TRIM27, GPX6, HLA-DQA1, RING1, HLA-DQA2, HLA-DPA1, TNXB, TRIM26, CARMIL1, TNPO3, IER3, SFTA2, PSORS1C1, ZNF184, GABBR1, OR2J2, RPP21, NOTCH4, OR2J3, ITPR3, H2BC11
Column: JAH3-14-e039451-s001.pdf-68-MUC22

Genes (15): HLA-DPA1, MICA, ZNF322, POM121L2, ZBTB9, HLA-DRB1, BAK1, HLA-DMB, ITPR3, MLN, TSBP1, BRD2, GRM4, HLA-DQB2, TCF19
Column: JAH3-14-e039451-s001.pdf-69-NOTCH4

Genes (11): HLA-DQA1, HLA-DPB1, HLA-DQB1, IP6K3, HLA-E, HLA-DQA2, HLA-B, NOTCH4, MICA, HLA-DRA, ATAT1
Column: JAH3-14-e039451-s001.pdf-70-HLA-G

Genes (10): CACNA1E, KRT8, PPARGC1A, HSPA12A, ACTRT2, ANKS1B, TNFRSF19, NALF1, MIPEP, KRT18
Column: JAH3-14-e039451-s001.pdf-74-nearest_genes

Genes (22): RBFOX1, IER3, ABR, TRIM31, PRR18, FGD5, OR2W1, HLA-G, SMAD6, ZBTB40, KIRREL3, NR2F1, AGA, OR14J1, TSLIG3A, C17orf67, PTPRS, SOX17, TRIM27, CUX2, PLD1, SLC39A11
Column: JAH3-14-e039451-s001.pdf-75-nearest_genes

Genes (24): MIPEP, DTWD2, GABBR1, IL2RA, LRRC28, EEF2KMT, FRMD6, SLCO3A1, TRIM31, TRIM27, ZFP64, ZSCAN23, HLA-E, PLA2G4A, HLA-DOA, AGTPBP1, MICA, ITPKA, AREG, HLA-DQA1, HLA-F, GSTM4, TMEM167A, TAPBP
Column: JAH3-14-e039451-s001.pdf-76-PRR16

Paper: PMC12184553
